Paper: PMC4745349
Source: Rummagene, which extracts columns of genes from supplementary tables. Genes are given as human symbols even where the study used another organism, and not in the table's order.

Column: mv-v22-100.nxml--Gene
Caption: and amplification specificity, as well as optimal amplicon length (100 bp to 180 bp; **Table 1**)  Primers characteristicsTonEBPARTauTSEAPHPRT1B2MATP5BYWHAZMDH1
Genes (6): HPRT1, B2M, ATP5F1B, YWHAZ, MDH1, AR
